Source: Rummagene, which extracts columns of genes from supplementary tables. Genes are given as human symbols even where the study used another organism, and not in the table's order.

Genes (18): PRDM16, MYH6, MYOZ2, DSG2, FKRP, NPPA, KCNH2, CSRP3, AARS2, RTKN2, ANKRD1, SGCD, JPH2, GLA, LDB3, TNNI3, VCL, CALR3
Column: JAH3-14-e038208-s001.pdf-0-Gene_symbol

Genes (18): GPD1L, BAG3, TBX20, DSP, SHOC2, MYPN, CTF1, ABCC9, KCNJ2, LMNA, NRAP, RYR2, FKTN, CASQ2, TNNI3K, PRKAG2, JUP, MYH7
Column: JAH3-14-e038208-s001.pdf-0-Unnamed_0

Genes (18): BRAF, NRAS, HADHA, DTNA, KCNQ1, MAP2K1, NDUFA2, MYL2, PSEN1, CAV3, TBX5, TNNT2, SCN1B, CTNNA3, SLC22A5, ACE2, KCNA5, FLNC
Column: JAH3-14-e038208-s001.pdf-0-Unnamed_1

Genes (17): MAP2K2, EMD, TCAP, CBL, MYL3, NEBL, KCND3, FXN, PSEN2, HADHB, KIF20A, SCN3B, DES, ACTC1, SOS1, TP63, PCCB
Column: JAH3-14-e038208-s001.pdf-0-Unnamed_2

Genes (18): KCNE1, CCR5, ACTN2, CACNA1C, TPM1, TGFB3, PTPN1, SPRED1, EYA4, MIB1, DMD, KRAS, NEK8, MYLK2, SCN4B, GAA, HCN4, PDLIM3
Column: JAH3-14-e038208-s001.pdf-0-Unnamed_3

Genes (18): AKAP9, CACNB2, SYNE1, GATA4, NEXN, MYLK3, HFE, LAMA2, SCN5A, TMED4, MRPL44, RAF1, DNAJC19, KCNE2, TTN, CDH2, PKP2, FHL1
Column: JAH3-14-e038208-s001.pdf-0-Unnamed_4

Genes (18): LAMA4, HRAS, COQ4, ALPK3, FHL2, MYOM1, KCNE3, GATAD1, SDHA, PLN, SYNM, NF1, RBM20, TMEM43, CAVIN4, TTR, DOLK, CALM1
Column: JAH3-14-e038208-s001.pdf-0-Unnamed_5

Genes (18): ANK2, LAMP2, RIT1, KCNE5, MYOM3, PPA2, ILK, FHOD3, DSC2, CRYAB, GJA5, NKX2-5, TAB2, TNNC1, TXNRD2, MYBPC3, CALM3, SGCB
Column: JAH3-14-e038208-s001.pdf-0-Unnamed_6

Paper: PMC12132613
